Source: Rummagene, which extracts columns of genes from supplementary tables. Genes are given as human symbols even where the study used another organism, and not in the table's order.

Genes (10): AURKA BRCA1 CDK1 EXO1 KIF11 MCM3 MCM4 MCM5 MCM7 PCNA
Column: ijgm-14-7487.nxml--Gene_Symbol
Caption: hub proteins in the PPI network based on their degree values (Figure 6A and **Table 2**)  The Hub Genes in the PPI NetworkCDK1MCM5KIF11PCNAMCM3MCM4MCM7BRCA1EXO1AURKA

Paper: PMC8566006
